Paper: PMC7554323
Gene lists read by software from the paper's tables and supplementary files (Rummagene). Names were converted to human gene symbols, whatever the organism studied; row order is not kept.

Column: mmc1.xls-Table_S4-Unnamed_1
Caption: significant DECs. All significant DECs from GEO: GSE78520, GSE94508, and GSE97332 were listed in **Tables S1**  Document S1. Tables S1–S4
Genes (236): ABCC1 ABHD17C ABRACL ACTB ADAM17 ADD3 AGPS AGTRAP AKR1B10 ALDH3A1 ALG9 ALPG ANGPT2 ANKRD28 AP1G1 APH1A AQR ARF6 ARL6IP5 BCLAF3 BNIP3 BRAF BTG1 C11orf65 CAMK1D CBFB CCDC43 CCDC80 CCDC85C CCN2 CD28 CD40 CD44 CDH2 CDK4 CDK6 CDKN1A CEP19 CFTR CLINT1 CLSTN2 COL5A1 COXFA4 CPEB4 CRAMP1 CRYBG1 CSRNP3 CTNNBIP1 CTNND1 CYP2C19 DDC DDI2 DDX17 DDX6 DEK DENND10 DFFA DMXL1 DNAJC28 DTD1 DUSP6 E2F3 EGFR EID2B EIF4E EPAS1 ERBB4 ERG ESR1 ETS1 F11R FAM3C FLI1 FSCN1 FXN FZD6 FZD7 GMFB GOLM1 H2AC12 HBEGF HDAC11 HDAC2 HIF1A HLTF HMGA2 HOXA9 IFNB1 IGF1R IGFBP5 ILK IMMP2L IRS1 IRS2 ITGB8 IVNS1ABP JADE1 JAG1 KIF21A KLF4 KLF5 KREMEN1 KRT7 LMNB2 LYPLA2 MAP1LC3B MAP2K4 MAP2K6 MAP3K11 MAP3K3 MAP4K2 MCM2 MDM2 MEST MIXL1 MMP1 MMP12 MMP14 MSH3 MTDH MTMR14 MUC1 MUC19 MUC4 MYC MYO5A MYO6 MYOCD MYRF NAIP NANOG NDRG2 NDUFS2 NEDD9 NFATC1 NIPSNAP1 NR1D2 NRAS NUDT1 NUFIP2 NUP43 ODR4 ORC4 P4HA1 PADI1 PAK4 PANK1 PARP8 PDGFD PHACTR2 PIGF PLAGL2 PLEKHM1 PNMA3 PODXL POU5F1 PPM1D PPP3CA PRDM2 PRXL2C PSAT1 PTP4A2 PXN RAB3IP RBM18 REL ROBO2 ROCK1 RPA1 RPS6KA3 RPS6KB1 RRAGC RREB1 RTKN SAMD5 SENP1 SERINC5 SERPINE1 SESN2 SET SLC16A10 SLC16A5 SLC22A9 SLC26A2 SMAD2 SMAD3 SMAD4 SMAD5 SMIM17 SNTB1 SNX24 SOCS7 SOX11 SOX2 SOX9 SP1 SP7 SPTBN1 SPTLC1 SRGAP1 SRPX2 STAT1 SWAP70 TGFB2 TGFBI TGFBR2 THSD7A TIRAP TMEM9B TMOD3 TNFSF13 TNR TPM3 TPRG1 TSPAN6 TUG1 UBR7 UBXN2A UNC5D UTP15 VEGFA VGLL4 VPS51 WASHC2C WSB1 YES1 ZBTB25 ZFAND3 ZFYVE9 ZNF100 ZNF426 ZNF445 ZNF451 ZNF660 ZNF678 ZNF772
